Source: Rummagene, which extracts columns of genes from supplementary tables. Genes are given as human symbols even where the study used another organism, and not in the table's order.

Genes (14): RAD51C, TP53, PALB2, PTEN, STK11, CDH1, ATM, BRCA2, BARD1, CHEK2, RAD51D, NF1, MSH6, BRCA1
Column: v1.xml-Table_I-Germline_variant

Paper: PMC12355728
